Paper: PMC9881284
Source: Rummagene, which extracts columns of genes from supplementary tables. Genes are given as human symbols even where the study used another organism, and not in the table's order.

Column: 40001_2023_1016_MOESM2_ESM.xlsx-Supplementary_Table_2-Unnamed_1
Caption: expression, miRNA expression, lncRNA expression, somatic mutation, SCNAs were retrieved from TCGA database (https://portal.gdc.cancer.gov/). **2**  Additional file 2: Table S1. Information of HCC cohorts. Table S2. RNA Modification Writers. Table S3. Samples clustering in 5 HCC cohorts. Table S4. GSVA_KEGG analysis of the DEGs between the Cluster 1/2. Table S5. GSVA_HALLMARK analysis of the DEGs between the Cluster1/2. Table S6. Difference of TME infiltration characteristics between Cluster_1 /2. Table S7. Gene clustering in the pooled HCC cohorts. Table S8. RM_ScoreGroup stratification of the pooled cohort. Table S9. Sample information of the three computational methods of classification in 5 HCC cohorts. Table S10. Association of subtype with three computational methods of classification in TCGA LIHC cohorts. Table S11. The immune-related score of the samples in 5 HCC cohort. Table S12. Clinical information of IMvigor210 cohort. Table S13. The RM_Score of the samples in IMvigor210 cohort. Table S14. The RM_Score related ceRNA network
Genes (38): CMTR1 CMTR2 FBL FTSJ1 FTSJ3 HENMT1 METTL14 METTL16 METTL2A METTL2B METTL3 METTL6 METTL8 MRM1 MRM2 MRM3 NOP2 NSUN2 NSUN3 NSUN4 NSUN5 NSUN6 NSUN7 RBM15 RBM15B RRP8 TARBP1 TRDMT1 TRMT10C TRMT13 TRMT44 TRMT6 TRMT61A TRMT61B VIRMA WTAP ZC3H13 ZCCHC4

Column: 40001_2023_1016_MOESM2_ESM.xlsx-Supplementary_Table_14-Table_S14_The_RM_Score_related_ceRNA_network
Genes (8): CYP8B1 G6PC1 IGF2BP1 MMP7 PGRMC1 SMIM30 SMOX YWHAZ
